Paper: PMC5821407
Gene lists read by software from the paper's tables and supplementary files (Rummagene). Names were converted to human gene symbols, whatever the organism studied; row order is not kept.

Column: pone.0193250.s013.docx-0-Protein_1
Caption: 66% were confirmed to be present in a previously-published human retina transcriptome dataset (GSE40524; **S2 Table**)  Comparison to previously-published human retina transcriptome.Abundant proteins in our proteomics dataset were verified through comparison to a previously-published transcriptome dataset of the human retina (GSE40524). Expression data is reported in fragments per kilobase of exon per million fragments mapped (FPKM). A total of 66% identified proteins were also present in the RNA-seq dataset.(DOCX)  Click here for additional data file
Genes (7): DNMBP PKM VIM CKB TUBB ENO2 ENO1
